Source: Rummagene, which extracts columns of genes from supplementary tables. Genes are given as human symbols even where the study used another organism, and not in the table's order.

Genes (2304): A1CF AADAT AASDHPPT ABCB10 ABCC2 ABCC5 ABCD3 ABCE1 ABCF2 ABHD14A ABHD17C ABHD5 ACAT2 ACLY ACRV1 ACTL8 ACTR5 ACTRT3 ACYP1 ADAM21 ADAT3 ADCY3 ADGRA3 ADI1 ADM5 ADORA1 ADPGK ADPRH AFG2A AGBL3 AGL AGPS AHRR AHSA1 AIFM1 AK4 AKAP5 AKAP8 AKAP9 AKR1B10 AKT1S1 ALDH16A1 ALDH1B1 ALG1 ALG10 ALG10B ALG6 ALG8 ALMS1 ALYREF AMER1 AMMECR1 ANAPC1 ANAPC15 ANAPC2 ANAPC4 ANAPC7 ANGEL2 ANKEF1 ANKLE1 ANKRD13B ANKRD52 ANKRD6 ANLN ANO5 ANP32E AOPEP AP4B1 AP4S1 AP5B1 AP5M1 AP5S1 APAF1 API5 APOL2 ARGLU1 ARHGAP22 ARHGAP8 ARID1B ARID2 ARID5B ARL6 ARMC6 ARPC4 ARPP19 ARRDC4 ARSB ASB12 ASB14 ASB16 ASCC3 ASF1A ASF1B ASPM ASPNAT ASPRV1 ASRGL1 ATAD2 ATAD2B ATAD3A ATAD3B ATAD5 ATL1 ATL3 ATOH8 ATP2C1 ATP5MC1 ATP5MF ATP6V0D1 ATP6V0E2 ATP6V1A ATP6V1C1 ATP6V1E2 ATPAF1 ATPSCKMT ATR ATRIP ATRX AUNIP AURKA AVEN AVPR2 AXIN2 B3GALNT1 B4GAT1 BAG1 BAG2 BAG3 BAG5 BARD1 BAZ1A BAZ1B BCL2 BCLAF1 BCOR BDH1 BEND3 BICD2 BIRC5 BIVM BLM BLMH BLTP2 BMAL2 BMP4 BMS1 BOP1 BORCS7 BORCS8 BRCA1 BRCA2 BRCC3 BRI3BP BRIP1 BRIX1 BRME1 BRMS1 BRPF3 BST1 BTC BTK BUB1 BUB1B C12orf60 C18orf54 C19orf47 C1R C1orf159 C1orf216 C21orf58 C2CD3 C2orf69 C2orf72 C4orf46 C5orf34 C6orf58 C9orf78 CABLES1 CACYBP CAD CALCR CALHM5 CAMK4 CAND1 CAPN10 CAPN15 CARD9 CARNMT1 CARS2 CASP2 CASP6 CASP7 CASP8AP2 CATSPER3 CAV1 CBX1 CBX2 CBX3 CBX5 CBX6 CC2D2A CCAR1 CCAR2 CCDC117 CCDC121 CCDC137 CCDC138 CCDC142 CCDC150 CCDC18 CCDC192 CCDC34 CCDC39 CCDC51 CCDC77 CCDC81 CCDC86 CCNA2 CCNB1 CCND3 CCNE2 CCNF CCNJ CCP110 CCSAP CCT2 CCT3 CCT5 CCT6A CCT8 CD101 CD226 CD2BP2 CD37 CDAN1 CDC123 CDC20B CDC23 CDC25A CDC45 CDC6 CDC7 CDCA2 CDCA3 CDCA4 CDCA5 CDCA7 CDCA8 CDH24 CDHR3 CDK1 CDK2 CDK2AP1 CDK6 CDKAL1 CDKN2C CDT1 CEBPZ CEMIP CEND1 CENPC CENPE CENPF CENPI CENPK CENPL CENPM CENPN CENPO CENPP CENPQ CENPV CENPW CEP128 CEP135 CEP152 CEP162 CEP19 CEP295 CEP43 CEP55 CEP76 CEP78 CEP97 CETN2 CFAP157 CFAP210 CFAP410 CFAP44 CFAP46 CFD CFL2 CHAC2 CHAF1A CHAF1B CHCHD1 CHD4 CHD8 CHDH CHEK1 CHML CHN1 CHORDC1 CHRNA5 CHTF8 CHURC1 CIAO2A CIITA CIP2A CIPC CITED1 CKS2 CLCN2 CLDN2 CLMP CLN6 CLOCK CLP1 CLSPN CLUH CMTM1 CNOT10 CNOT9 CNP CNPY2 CNPY4 CNTF CNTLN COA3 COA7 COG8 COL5A2 COMMD3 COMMD4 COMMD5 COMMD9 COPS5 COPS8 COPS9 CORO1A CORT COX15 COX16 CPNE8 CPO CPOX CPSF2 CPSF3 CPT1A CREBBP CRPPA CRYZ CSE1L CSPP1 CSTF1 CSTF2 CSTF2T CSTF3 CTCF CTDP1 CTDSPL CTHRC1 CTNS CTPS1 CTPS2 CTR9 CTTN CTTNBP2 CTXN1 CUL1 CUZD1 CWF19L1 CXCR4 CXXC1 CYB561A3 CYB561D2 CYB5B CYB5R5 CYBB CYCS CYP19A1 CYP1A1 CYP1B1 CYP2C8 DARS2 DBF4 DBF4B DBI DBR1 DCAF1 DCAF4L1 DCBLD2 DCK DCLRE1A DCLRE1B DCTPP1 DCUN1D1 DCUN1D4 DDHD1 DDI2 DDIAS DDN DDX1 DDX11 DDX18 DDX19A DDX20 DDX23 DDX24 DDX28 DDX31 DDX46 DDX49 DDX51 DDX52 DDX54 DEGS1 DEK DENND2B DENND4C DEPDC1 DEPDC1B DFFB DGCR8 DGKG DGLUCY DHCR24 DHFR DHFR2 DHRS2 DHX15 DHX29 DHX33 DHX34 DHX35 DHX37 DHX57 DHX9 DIAPH3 DICER1 DIDO1 DIPK2A DIS3L DIXDC1 DLAT DLGAP5 DLX1 DMC1 DNA2 DNAAF2 DNAAF3 DNAH11 DNAH3 DNAI4 DNAJA1 DNAJA4 DNAJB1 DNAJC11 DNAJC13 DNAJC2 DNAJC30 DNAJC7 DNAJC9 DNMT1 DNTTIP2 DOHH DOK3 DOLK DONSON DPH2 DPP3 DPYSL2 DPYSL3 DPYSL5 DRAXIN DRC3 DRC8 DRC9 DROSHA DSC2 DSC3 DSCC1 DSG4 DSN1 DTL DTX3L DTX4 DTYMK DUOX1 DUSP19 DUSP2 DUSP3 DUT DVL2 DYNC2H1 DYNC2I2 DYNLL1 DZIP1L E2F1 E2F2 E2F3 E2F8 EBNA1BP2 EBP ECE2 ECHDC1 ECT2 EDRF1 EED EEPD1 EFCAB11 EFCAB7 EFNA4 EFNA5 EGLN2 EI24 EID2 EID2B EID3 EIF1AD EIF1AX EIF2AK2 EIF2B1 EIF2B5 EIF3B EIF3C EIF4A1 EIF4A3 EIF4EBP2 EIF4ENIF1 EIF4G1 EIF4G2 EIF5A EIF5AL1 EIF5B ELAC1 ELAC2 ELAVL1 ELOA ELOVL6 EMB EMC10 EME1 EME2 EMG1 EMP2 EMSY ENC1 ENHO ENOSF1 ENPEP ENSA ENTPD1 ENTPD7 ENY2 EOMES EPDR1 EPHA10 EPHB4 EPM2AIP1 EPN3 EPOP ERAL1 ERAP2 ERCC3 ERCC6L ERI2 ERICH5 ERVK3-1 ERVMER34-1 ESCO2 ESF1 ESPL1 ETNK1 ETV1 EVA1C EXO1 EXO5 EXOC5 EXOG EXOSC10 EXOSC3 EXOSC4 EXOSC9 EYA3 EZH2 F2 FAABTP FAAP24 FABP5 FADS2 FAHD1 FAIM FAM111A FAM111B FAM124A FAM133B FAM161A FAM185A FAM216A FAM217B FAM222A FAM53B FAM81A FAN1 FANCA FANCB FANCC FANCD2 FANCG FANCI FANCL FANCM FAR1 FARP2 FARS2 FAS FASN FASTKD1 FASTKD2 FASTKD3 FASTKD5 FBXL18 FBXL19 FBXO10 FBXO30 FBXO5 FDFT1 FDPS FDXACB1 FEM1A FEN1 FERRY3 FGF9 FGFBP3 FH FHDC1 FIRRM FIZ1 FJX1 FKBP11 FKBP4 FKBP5 FKBP7 FKRP FLAD1 FLVCR1 FMC1-LUC7L2 FMR1 FN3KRP FNIP2 FOXA1 FOXD4 FOXD4L1 FOXD4L4 FOXD4L5 FOXM1 FOXRED2 FPGT FRMD8 FSAF1 FSD1L FTSJ3 FUBP1 FUS FZD1 FZD3 G2E3 G3BP1 GABARAP GABPB2 GABRQ GAL GALNT1 GALNT7 GAR1 GAS1 GASK1A GASK1B GATB GATC GATD1 GBA1 GBE1 GCLM GCSH GEMIN4 GEMIN5 GEMIN6 GEN1 GET3 GFOD2 GFUS GGA2 GIN1 GINS1 GINS2 GINS3 GINS4 GIPC2 GJC1 GLA GLB1L2 GLI2 GLMN GLT8D2 GLYR1 GMFB GMNN GNAI1 GNB3 GNG2 GNL2 GNPTAB GOLGA1 GOLM1 GON7 GPAM GPAT2 GPATCH1 GPATCH3 GPATCH4 GPBAR1 GPD2 GPER1 GPR15 GPR161 GPR19 GPR63 GPR75 GPR83 GPRASP3 GPRIN1 GRIN2B GRWD1 GSTCD GTF2H2 GTF2I GTF3C2 GTF3C4 GTF3C6 GTPBP3 GTSE1 GUCD1 GXYLT1 H1-4 H2AC11 H2AX H2AZ1 H2AZ2 HARBI1 HARS1 HAS3 HASPIN HAT1 HAUS1 HAUS3 HAUS6 HAUS8 HCFC1 HDAC8 HDGF HEATR1 HECTD2 HECW2 HELLS HEMK2 HERC2 HEXIM1 HFE HIBCH HIGD1A HIRA HIRIP3 HMGB1 HMGB2 HMGB3 HMGCS1 HMGN2 HMGN3 HNRNPA2B1 HNRNPA3 HNRNPAB HNRNPD HNRNPDL HNRNPF HNRNPH1 HNRNPH2 HNRNPK HNRNPLL HNRNPM HNRNPR HNRNPU HOXA10 HOXA11 HOXA13 HOXA2 HOXA5 HOXA6 HOXA7 HOXB4 HOXB5 HOXB6 HOXB7 HOXB8 HOXC6 HOXC8 HOXC9 HPS1 HPS6 HR HRAS HROB HS6ST1 HS6ST2 HSD17B10 HSP90AA1 HSP90AB1 HSPA12B HSPA14 HSPA1B HSPA2 HSPA4 HSPA4L HSPA8 HSPB1 HSPB8 HSPD1 HSPE1 HSPH1 HTR1B HTR1D HTRA3 HYCC2 HYLS1 IBA57 ICE1 ICE2 ICMT ICOSLG IDE IDI1 IFIT5 IFT22 IFT25 IFT54 IFT56 IFT70A IFT81 IGSF9 IKBIP IKBKE IL17RB IL22RA1 ILDR2 ILKAP IMP3 INCENP INSIG1 INTS13 INTU IPO11 IPO5 IQANK1 IQCC IQCE IRGQ IRX4 ISG20L2 ISM1 ISOC1 ISY1 ITGB1BP2 ITGB3BP ITGB8 ITIH2 ITPRIPL1 JADE1 JADE2 JAG2 JAM3 JMJD6 JRK KAT2A KATNAL1 KATNB1 KBTBD4 KBTBD6 KBTBD7 KBTBD8 KCNIP2 KCNJ12 KCNK13 KCNK3 KCTD12 KCTD13 KCTD3 KDM1A KDM2B KEAP1 KHDC1 KHK KHSRP KIAA0319 KIAA0586 KIAA0825 KIAA1143 KIAA1586 KIF11 KIF13A KIF14 KIF15 KIF18A KIF18B KIF1C KIF20A KIF20B KIF22 KIF23 KIF24 KIF26A KIF3B KIF4A KIF7 KIF9 KIFBP KIFC1 KISS1R KLB KLF11 KLHL13 KLHL21 KLHL22 KLHL23 KLHL25 KLHL35 KLHL42 KNL1 KNTC1 KPNA2 KPNA3 KRIT1 KRR1 KRT5 KRT6A KTI12 L3MBTL2 L3MBTL3 LANCL2 LARP4 LARS2 LAS1L LCMT2 LCT LDAH LDB1 LDHA LEPROT LETM1 LFNG LGR4 LIAT1 LIG1 LIMD1 LIMK2 LIN54 LIN9 LLPH LMAN2L LMLN LMNB1 LMNB2 LONRF2 LOXL3 LPCAT1 LRP3 LRR1 LRRC14 LRRC37A2 LRRC45 LRRC46 LRRC58 LRRC61 LRRC8B LRRC8C LRRCC1 LRRIQ3 LRRN4 LRRN4CL LRTM3 LSG1 LSM3 LSM5 LSM6 LSS LTB4R LTB4R2 LTV1 LUC7L LUC7L3 LY9 LYPD6 LYRM2 LYRM7 LZTS1 LZTS2 MACROH2A1 MAD2L1 MAEA MAGEA3 MAGEE1 MAGOHB MAML1 MANEAL MAP1A MAPK1IP1L MAPK8IP2 MARCKSL1 MARK1 MARS2 MARVELD1 MARVELD3 MASTL MAT2A MATR3 MAVS MBD3 MBLAC1 MBLAC2 MBNL1 MBOAT7 MCAT MCIDAS MCM10 MCM2 MCM3 MCM4 MCM5 MCM6 MCM7 MCM8 MCMBP MCOLN1 MCOLN3 MCTS2 MDFIC MDH1B MDN1 ME1 MECOM MED24 MED31 MED6 MEF2C MEIOC MEIS2 MELK MEPCE METTL13 METTL16 METTL17 METTL25 METTL3 METTL4 METTL8 MEX3B MEX3D MFAP3 MFSD1 MGA MGME1 MGST1 MICB MICOS10 MID1 MIMS2 MIPEP MIS18A MIS18BP1 MIX23 MKI67 MKRN3 MKX MLKL MLLT6 MMACHC MMP23B MMRN1 MMS22L MND1 MOB3B MOCS3 MOGS MORC2 MORN2 MORN4 MPDU1 MPHOSPH10 MPHOSPH6 MPHOSPH9 MPP4 MRFAP1L1 MRM2 MRM3 MRO MRPL11 MRPL12 MRPL13 MRPL16 MRPL18 MRPL19 MRPL20 MRPL23 MRPL27 MRPL3 MRPL32 MRPL35 MRPL39 MRPL46 MRPL49 MRPL50 MRPL53 MRPS11 MRPS17 MRPS7 MRTFB MRTO4 MSANTD2 MSH2 MSH6 MSRB1 MTA2 MTAP MTBP MTCH2 MTCL2 MTCP1 MTERF1 MTERF2 MTERF3 MTERF4 MTFR2 MTHFD1 MTMR2 MTMR7 MTNAP1 MTUS1 MVB12B MVK MYB MYBL1 MYBL2 MYCBP MYCBP2 MYD88 MYLK2 MYO18A MYO1B MYO5C NAA15 NAA16 NAA20 NAA40 NAA50 NAALAD2 NABP2 NACC2 NAE1 NAF1 NAGPA NALF2 NAP1L4 NAPEPLD NASP NAT1 NAT10 NAV1 NAV3 NCAPD2 NCAPD3 NCAPG NCAPG2 NCAPH NCAPH2 NCBP1 NCBP2AS2 NCBP3 NCDN NCLN NCOA2 NCOA5 NDC1 NDC80 NDOR1 NDST1 NDUFA6 NDUFA9 NDUFAF1 NDUFAF6 NDUFAF8 NDUFB10 NDUFB2 NDUFB3 NDUFC2 NECTIN3 NEDD8 NEIL3 NEK10 NEK11 NEK4 NELFCD NEMF NEMP1 NES NETO2 NEU3 NEURL4 NFATC3 NFIA NFIB NFIX NFKB1 NFKBID NFYB NHERF1 NID2 NIF3L1 NIP7 NKTR NKX1-2 NLK NLRP2 NME1 NME1-NME2 NME4 NME5 NMI NOC2L NOL10 NOL11 NOL12 NOL6 NOL8 NOL9 NOLC1 NOM1 NOP14 NOP16 NOP56 NOP58 NOP9 NOX1 NPAT NPR2 NR2F2 NRARP NREP NRG4 NRGN NSD1 NSDHL NSL1 NSMAF NSUN3 NSUN6 NT5DC2 NUCLEOLIN NUDC NUDCD1 NUDT1 NUDT19 NUDT21 NUDT5 NUFIP1 NUP107 NUP133 NUP153 NUP155 NUP188 NUP205 NUP210 NUP37 NUP42 NUP43 NUP50 NUP62 NUP85 NUP93 NUTF2 NUTM2B NUTM2G NXF1 NXT2 NYNRIN OAS3 OAT OBI1 ODAD3 ODC1 OGFOD3 OIP5 ONECUT2 OPA3 ORC1 ORC3 ORC5 ORC6 OSBPL11 OSCP1 OSGEP OSGEPL1 OTUD6B OVOL2 OXCT1 OXCT2 OXTR P2RY2 PA2G4 PABPN1 PACRGL PAICS PAK1IP1 PALB2 PANK1 PARD6G PARG PARP1 PARP14 PARP2 PARPBP PASK PAXBP1 PBK PBRM1 PCDHB10 PCF11 PCLAF PCNA PCNT PCOLCE2 PCSK7 PDCD5 PDE10A PDE12 PDE3B PDE4B PDE5A PDE7A PDF PDK3 PDS5B PDSS1 PEG10 PEPD PES1 PEX11B PEX3 PFAS PFKFB4 PFN2 PGAM1 PGAM5 PGAP4 PGBD5 PGD PGP PGRMC1 PGS1 PHAX PHB1 PHF19 PHF5A PHIP PHLPP2 PHOSPHO2 PHRF1 PHTF1 PHTF2 PI15 PIERCE1 PIGC PIGG PIGM PIGQ PIGW PIGX PIH1D2 PIK3AP1 PIK3R3 PIK3R4 PIN4 PINX1 PKD2 PKIA PKMYT1 PLAGL2 PLCD4 PLCE1 PLCH1 PLCL2 PLK1 PLK4 PLXNB1 PM20D2 PMPCA PNO1 PNPT1 POFUT3 POGK POGLUT3 POLA1 POLA2 POLD1 POLD2 POLD3 POLDIP2 POLE POLE2 POLE3 POLN POLQ POLR1A POLR1B POLR1G POLR2B POLR2D POLR2K POLR2L POLR3F POLR3G POLR3H POLR3K POMK POMP POP1 POP5 POPDC2 POU2F1 PPARGC1B PPIA PPID PPIF PPIG PPIH PPIP5K2 PPM1D PPM1G PPP1R3E PPP1R8 PPP1R9A PPP2R1B PPP2R2D PPP4R3A PPP4R3B PPP5C PPWD1 PRC1 PRDM10 PRDM15 PRDM5 PRDX3 PRIM1 PRIM2 PRKAR1B PRKDC PRMT3 PRMT6 PRMT7 PROB1 PRORP PROSER1 PRP4K PRPF18 PRPF19 PRPF3 PRPF31 PRPF38A PRPF38B PRPF4 PRPF40A PRPF6 PRPF8 PRPS1 PRR12 PRR14L PRR19 PRR22 PRR5 PRR5-ARHGAP8 PRXL2B PSMA2 PSMA3 PSMA4 PSMA5 PSMA6 PSMA7 PSMB10 PSMB2 PSMB4 PSMB5 PSMB6 PSMB7 PSMC1 PSMC2 PSMC3 PSMC3IP PSMC4 PSMC5 PSMC6 PSMD1 PSMD11 PSMD12 PSMD14 PSMD2 PSMD6 PSME3 PSME3IP1 PSMG1 PTBP1 PTCHD4 PTDSS1 PTER PTGDR2 PTGFRN PUDP PURB PUS1 PUS7 PUS7L PWWP3B PXMP2 PYCR3 PYDC1 PYGO2 QRICH2 QRSL1 QSER1 QTRT2 RAB15 RAB26 RAB36 RABEP2 RABL6 RACGAP1 RAD1 RAD18 RAD51 RAD51AP1 RAD51C RAD51D RAD54B RAD54L RAD9B RADX RAET1E RAN RANBP1 RANBP17 RANBP2 RANBP6 RANGAP1 RAPGEF6 RAPSN RASAL2 RASGRF2 RBBP4 RBBP8NL RBBP9 RBL1 RBM12B RBM14 RBM17 RBM19 RBM25 RBM26 RBM28 RBM3 RBM45 RBM4B RBM8A RBMX RC3H2 RCBTB2 RCC1 RCC1L RDH10 RDH13 RECQL4 REP15 RFC2 RFC3 RFC4 RFC5 RFPL2 RFWD3 RFX7 RFXAP RGL1 RHOBTB2 RHOBTB3 RHOU RIBC2 RIC8B RIDA RIF1 RIMBP3 RIOK2 RIOX1 RMDN2 RMI1 RMI2 RNASEH1 RNASEH2B RNASEH2C RNF145 RNF168 RNF43 RNF8 RNFT2 ROCK2 ROM1 ROR2 RP2 RPA1 RPA2 RPA3 RPAP2 RPE65 RPGRIP1L RPL17 RPP25 RPP30 RPS10 RPS27L RPTOR RPUSD1 RPUSD2 RPUSD4 RRM1 RRM2 RRP1 RRP15 RRP1B RRP36 RRS1 RSRC2 RSRP1 RTKN2 RTL6 RTN4RL1 RUSC1 RUVBL1 RYR3 S100A2 S1PR5 SAC3D1 SACK1D SACK1H SACS SAFB SAFB2 SAMD1 SAMD15 SAMD5 SAMD9 SAMHD1 SAP30 SAP30L SAPCD2 SASS6 SATB2 SAXO6 SBSPON SCAF11 SCARA3 SCFD2 SCLT1 SCLY SCML2 SCO1 SDR42E1 SECTM1 SELENOI SENP1 SENP3 SEPHS1 SERHL2 SERPINH1 SETD1A SETD1B SETD6 SETMAR SF3A1 SF3A3 SF3B1 SF3B3 SF3B4 SFPQ SFT2D2 SFXN2 SFXN5 SGIP1 SGO2 SH2B1 SH2D4A SH3PXD2B SH3TC2 SHCBP1 SHISA9 SHLD3 SHMT1 SHPK SHQ1 SIRAL1 SIRPA SIVA1 SIX1 SIX3 SKA3 SKI SKIDA1 SKP2 SLC10A4 SLC16A11 SLC16A14 SLC16A6 SLC16A7 SLC16A9 SLC19A1 SLC1A3 SLC25A10 SLC25A12 SLC25A13 SLC25A15 SLC25A19 SLC25A21 SLC25A24 SLC25A28 SLC25A46 SLC26A2 SLC26A7 SLC29A1 SLC2A9 SLC30A6 SLC35A4 SLC35B4 SLC35G1 SLC36A1 SLC38A5 SLC38A6 SLC38A7 SLC39A6 SLC39A8 SLC43A3 SLC44A5 SLC49A3 SLC4A2 SLC5A3 SLC5A6 SLC61A1 SLC68A1 SLC6A16 SLC6A8 SLC7A6 SLC9B2 SLCO6A1 SLF1 SLF2 SMAD7 SMARCA2 SMARCE1 SMC1A SMC2 SMC4 SMCHD1 SMCR8 SMG5 SMIM10L1 SMIM12 SMN1 SMO SMPD4 SMYD4 SNAPC4 SNN SNRNP25 SNRNP40 SNRNP70 SNRPB2 SNRPD1 SNRPD3 SNRPE SNRPF SNTB2 SOCS4 SOD2 SON SORD SOS1 SOX15 SP5 SPA17 SPAG5 SPARCL1 SPATA12 SPATA33 SPC25 SPDL1 SPDYE3 SPEF1 SPEM2 SPIN2B SPINDOC SPOUT1 SPR SPRN SPRYD4 SPTBN2 SQLE SRD5A1 SREK1 SREK1IP1 SRP14 SRP9 SRRM1 SRRT SRSF1 SRSF10 SRSF11 SRSF2 SRSF3 SRSF6 SRSF7 SRSF8 SS18 SSB SSBP1 SSBP3 SSH2 SSRP1 ST8SIA5 STAG1 STARD7 STIL STING1 STIP1 STK36 STMN1 STS STXBP4 STXBP5 SUCLA2 SUGT1 SUOX SUPT16H SURF2 SURF6 SUV39H1 SUV39H2 SUZ12 SV2A SVIP SWSAP1 SYDE1 SYK SYNCRIP SYNJ2BP SYNM TACC3 TAF15 TAF5 TAF6L TAF7L TAF9B TAMM41 TANGO6 TANK TAOK2 TARDBP TASOR TASOR2 TATDN2 TBC1D16 TBC1D24 TBC1D30 TBC1D4 TBK1 TBP TBX18 TCERG1 TCF19 TCHP TCOF1 TCP1 TCTA TDG TDP2 TEAD2 TEDC1 TEDC2 TEFM TELO2 TENT4B TERT TET3 TEX261 TEX9 TFAM TFAP2E TFAP4 TFB2M TFDP1 TFR2 TFRC TGFB2 TGFBRAP1 TGOLN2 THADA THAP10 THBS1 THEM6 THNSL1 THOP1 TIA1 TIAL1 TICRR TIGD1 TIMCC TIMELESS TIMM10B TIMM13 TIMM21 TIMM23 TIMM8B TIPIN TK1 TLCD1 TLCD3A TLR3 TM4SF18 TM7SF3 TMA16 TMA7 TMED6 TMEM109 TMEM121B TMEM126A TMEM126B TMEM138 TMEM14A TMEM165 TMEM177 TMEM201 TMEM203 TMEM218 TMEM237 TMEM240 TMEM243 TMEM248 TMEM272 TMEM64 TMEM70 TMEM80 TMEM97 TMPO TMPPE TMSB15A TMSB4Y TMT1A TMT1B TNK1 TNPO3 TNRC6A TOE1 TOMM22 TOMM40 TOMM40L TOMM5 TONSL TOP2A TOP3A TOPBP1 TOPORS TOR3A TOX TOX4 TP53BP1 TP53I3 TP53RK TP73 TPCN2 TPH1 TPI1 TPM2 TPP2 TPRKB TPX2 TRA2A TRAF2 TRAF5 TRAPPC2L TREX1 TREX2 TRIAP1 TRIM14 TRIM26 TRIM28 TRIM35 TRIM46 TRIM52 TRIM62 TRIM7 TRIP13 TRIR TRMT1 TRMT10C TRMT1L TRMT61A TRMU TRNT1 TRPM2 TSACC TSFM TSLIG3A TSLIG3B TSPAN3 TSPYL4 TSR1 TSR2 TTC12 TTC14 TTF1 TTF2 TTI1 TTK TTLL12 TTLL5 TTPA TUBA1B TUBA4A TUBA8 TUBB TUBB3 TUBB4B TUBD1 TUBGCP4 TUG1 TUSC2 TUT1 TXNDC15 TXNDC17 TXNRD2 TYMS TYW3 U2AF1 U2AF2 UAP1L1 UBA5 UBAP2 UBAP2L UBE2G2 UBE2L3 UBE2N UBE2O UBE2T UBE4B UBFD1 UBL5 UBP1 UBQLN1 UBQLN2 UBQLN4 UBR3 UBR7 UBTF UCHL5 UCK1 UCK2 UCP3 UFD1 UGT8 UHRF1 UMPS UNG UNKL UPF3B UQCC1 UQCR11 URB2 URM1 UROD USB1 USP1 USP14 USP31 USP37 USP38 USP40 USP44 USP5 UTP11 UTP15 UTP20 VAC14 VASH2 VCF2 VDAC3 VEPH1 VMA12 VMA21 VPS18 VPS29 VPS33A VPS41 VPS45 VPS50 VPS52 VPS53 VRK1 VSIG2 VSNL1 VTI1A VWA1 WASHC2C WASHC5 WBP11 WDCP WDHD1 WDR33 WDR43 WDR46 WDR5 WDR53 WDR6 WDR62 WDR7 WDR72 WDR73 WDR76 WDR77 WDR81 WDR90 WEE1 WIZ WNT3A WRAP53 XK XKR3 XPNPEP3 XPO1 XPO4 XPO6 XRCC2 XRCC3 XRCC5 XRCC6 XXYLT1 XYLB YAE1 YAP1 YARS2 YLPM1 YTHDC2 YTHDF2 YWHAH YY2 ZBED1 ZBED11 ZBED5 ZBED8 ZBTB1 ZBTB2 ZBTB24 ZBTB25 ZBTB26 ZBTB33 ZBTB37 ZBTB39 ZBTB40 ZBTB45 ZC2HC1C ZC3H13 ZC3H7B ZCCHC10 ZCCHC14 ZCCHC2 ZDHHC14 ZDHHC16 ZDHHC23 ZDHHC6 ZFC3H1 ZFHX3 ZFP14 ZFP30 ZFP62 ZFTA ZFX ZFY ZFYVE16 ZFYVE26 ZGLP1 ZGRF1 ZHX1 ZIC2 ZMIZ2 ZMPSTE24 ZMYM1 ZMYND11 ZMYND19 ZNF100 ZNF101 ZNF107 ZNF112 ZNF114 ZNF117 ZNF12 ZNF124 ZNF132 ZNF136 ZNF138 ZNF142 ZNF180 ZNF207 ZNF215 ZNF219 ZNF239 ZNF248 ZNF268 ZNF273 ZNF283 ZNF296 ZNF302 ZNF319 ZNF320 ZNF326 ZNF33A ZNF33B ZNF346 ZNF367 ZNF37A ZNF407 ZNF41 ZNF428 ZNF431 ZNF436 ZNF441 ZNF443 ZNF480 ZNF485 ZNF488 ZNF493 ZNF507 ZNF512 ZNF519 ZNF525 ZNF530 ZNF544 ZNF547 ZNF551 ZNF552 ZNF557 ZNF559 ZNF572 ZNF576 ZNF587B ZNF589 ZNF594 ZNF608 ZNF616 ZNF618 ZNF620 ZNF629 ZNF638 ZNF649 ZNF668 ZNF670 ZNF675 ZNF680 ZNF689 ZNF695 ZNF704 ZNF708 ZNF714 ZNF724 ZNF738 ZNF747 ZNF765 ZNF778 ZNF782 ZNF789 ZNF804A ZNF814 ZNF827 ZNF84 ZNF845 ZNF860 ZNF91 ZNF92 ZSCAN31 ZSWIM5 ZUP1 ZW10 ZWILCH ZWINT
Column: 41598_2018_34855_MOESM3_ESM.xlsx-T12-Unnamed_21
Caption: The distribution of DEGs from safranal treatment with selected time points (1**2**)  Table 2

Genes (1775): A4GALT AADAT ABCG5 ABHD14A ABHD3 ABHD4 ACOT13 ACOT7 ACRV1 ACTA1 ACTL8 ACTR3C ACTRT3 ACYP1 ADAM21 ADAM8 ADAT3 ADI1 ADISSP ADM5 ADPRH ADPRS ADRA2C ADRM1 AFG2A AGTRAP AHSA1 AIFM2 AJM1 AK6 AKIRIN2 AKR1B10 AKR7A3 AKT1S1 ALDH16A1 ALG8 ALYREF AMDHD2 AMH AMMECR1 ANAPC11 ANAPC2 ANKLE1 ANKRD13B ANKRD39 ANKRD52 ANKRD54 ANKS3 ANP32B AP2S1 AP4B1 AP4S1 AP5B1 AP5M1 APOL2 APOLD1 ARFGAP1 ARFGAP2 ARHGAP11A ARHGEF35 ARL9 ARLN ARMC2 ARPC1B ARPC4 ARPC5L ARRDC4 ARSB ASB14 ASB6 ASF1A ASF1B ASPM ASPRV1 ASRGL1 ATAD3A ATAD3B ATF5 ATG10 ATG16L1 ATOX1 ATP5F1E ATP5IF1 ATP5MC1 ATP5MC3 ATP5ME ATP5MF ATP5MG ATP5MK ATP5PD ATP5PF ATP5PO ATP6V0B ATP6V0C ATP6V0D1 ATP6V0E1 ATP6V1C1 ATP6V1D ATP6V1E2 ATP6V1F ATP6V1G1 ATPSCKMT ATRIP AUNIP AURKA AURKAIP1 AURKB AVEN B3GAT3 B3GNT4 B4GALNT1 BABAM1 BAG1 BAG3 BAK1 BANF1 BANP BATF3 BAX BCAP31 BCL2L12 BCL7C BEND3 BICDL1 BIRC5 BIVM BLCAP BLID BLOC1S1 BLOC1S2 BOLA1 BOLA2B BOP1 BORCS7 BORCS8 BRAT1 BRCA2 BRCC3 BRF1 BRICD5 BRIP1 BRIX1 BRMS1 BSCL2 BST1 BTG3 BUB1B BUD23 BYSL C12orf57 C18orf54 C19orf25 C19orf38 C19orf47 C1orf122 C1orf159 C1orf216 C1orf35 C20orf204 C21orf58 C2orf69 C3orf62 C5orf34 C6orf163 C6orf47 C6orf52 C8orf76 C8orf82 C9orf78 CA7 CABYR CACTIN CACYBP CAPN10 CAPNS2 CARD8 CARD9 CASP6 CATSPER3 CBR3 CBX3 CCAR1 CCDC121 CCDC124 CCDC13 CCDC134 CCDC137 CCDC150 CCDC159 CCDC167 CCDC17 CCDC18 CCDC34 CCDC51 CCDC59 CCDC77 CCDC81 CCDC86 CCDC87 CCDC88B CCL25 CCM2 CCNA2 CCNB1 CCNB2 CCND3 CCNF CCNQ CCSAP CCT2 CD101 CD14 CD2BP2 CDAN1 CDC123 CDC20 CDC25A CDC25B CDC26 CDC34 CDC37 CDC45 CDCA2 CDCA3 CDCA5 CDCA8 CDH24 CDIPT CDK11A CDK11B CDK2AP1 CDK5RAP1 CDKN2A CDKN2C CDKN3 CEBPD CEL CENATAC CEND1 CENPA CENPE CENPF CENPI CENPM CENPN CENPO CENPS CENPW CENPX CEP128 CEP131 CEP19 CEP43 CEP55 CEP89 CERS1 CETN2 CFAP184 CFAP298 CFAP43 CFAP44 CFAP46 CFD CFHR1 CFL1 CFP CHAC2 CHAF1A CHAF1B CHCHD1 CHCHD10 CHEK1 CHMP4B CHODL CHORDC1 CHRNA10 CHRNA5 CHRNG CIAO2A CIAO3 CIITA CIMAP1A CIMIP2A CIP2A CKS2 CLEC11A CLN3 CLN6 CLN8 CLPTM1L CLTA CLTB CLU CLUH CMAS CMC1 CMC2 CNGB3 CNPY2 CNPY4 CNTROB COA3 COA4 COA5 COA6 COA8 COL5A2 COMMD1 COMMD3 COMMD4 COMMD5 COMMD9 COPRS COPS9 COX16 COX17 COX6B1 COX6C CPNE2 CPO CPSF4 CPTP CREM CRIP1 CRLS1 CROCC CRPPA CRYAB CRYZ CSNK2B CSTB CSTF2 CSTPP1 CTDP1 CTHRC1 CTNNBL1 CTNS CTSD CTSL CTSZ CTTN CTU1 CTXN1 CUL1 CWC15 CWC25 CWC27 CWF19L2 CXXC1 CYB561A3 CYB561D2 CYB5D2 CYP19A1 CYP4F3 CYSRT1 D2HGDH DAPK3 DARS2 DAXX DBF4 DBF4B DBI DCAF15 DCAF4L1 DCAF8 DCPS DCTPP1 DDIAS DDX11 DDX23 DEDD2 DEPDC1 DEPDC1B DGCR6L DGCR8 DGKG DHCR24 DHFR DHFR2 DHRS4 DHRS4L2 DHX34 DHX9 DIAPH3 DLGAP5 DLL3 DMAP1 DNAAF10 DNAAF2 DNAAF3 DNAAF4 DNAI4 DNAJA1 DNAJA4 DNAJB1 DNAJB2 DNAJB4 DNAJC17 DNAJC19 DNAJC2 DNAJC30 DNAJC7 DNAJC8 DNAL4 DNLZ DNTTIP2 DOHH DOK3 DPCD DRC10 DRC8 DRC9 DRP2 DTYMK DUSP14 DUSP2 DUSP3 DUT DVL3 DYNC2I2 DYNLL1 DYNLT2B E2F1 E2F2 EBNA1BP2 EBP ECE2 ECHDC1 EDF1 EDRF1 EEF1AKMT1 EEF1AKMT2 EEF1D EEF1E1 EEFSEC EFCAB11 EFNA4 EFNA5 EGLN2 EGR1 EI24 EID2 EID3 EIF1AY EIF2B1 EIF2B4 EIF3B EIF4A1 EIF4E2 EIF5A EIF5AL1 EIF5B EIF6 ELAC1 ELMOD3 ELOC ELOF1 ELP5 EMC10 EMC8 EME1 EME2 EMG1 ENO4 ENSA ENY2 EPDR1 EPHA10 EPN1 ERAL1 ERAS ERCC5 ERCC6L ERH ERICH5 ESCO2 ESS2 ETFB EVA1C EXO5 EXOSC3 EXOSC4 EXOSC6 EXOSC9 EZH2 F12 FAABTP FAAP24 FABP5 FAHD1 FAIM FAM111A FAM111B FAM174C FAM20C FAM216A FAM219A FAM229A FAM241B FAM50A FAM89B FANCB FANCG FANCM FANK1 FARS2 FARSA FASTK FASTKD5 FAXC FBF1 FBXL15 FBXO10 FBXO2 FBXO30 FBXO44 FBXO48 FCER1G FCMR FDX1 FDXACB1 FEM1A FEN1 FERMT3 FGFBP3 FGG FIRRM FITM1 FKBP11 FKBP4 FLAD1 FLVCR1 FN3KRP FOS FOXA3 FOXD4 FOXD4L1 FOXD4L5 FOXE3 FOXH1 FOXM1 FRA10AC1 FRMD8 FSAF1 FTL FTSJ3 FUNDC1 FUS G2E3 G6PC3 GADD45GIP1 GAL GALR2 GAR1 GAS2L1 GAS6 GATB GATD1 GBA1 GCLM GCNT4 GEMIN6 GEMIN7 GEN1 GFER GFOD2 GGCT GINS2 GINS3 GLA GLMN GLMP GLRX2 GLRX5 GLYCTK GNB3 GNB4 GNG3 GNL2 GNPTG GNRH2 GPATCH1 GPATCH3 GPATCH4 GPBAR1 GPI GPR83 GRWD1 GSK3A GSTP1 GTF2A2 GTF2H2 GTF2H5 GTF3C5 GTF3C6 GTSE1 H1-4 H2AX H2AZ1 H2AZ2 HARS1 HAUS3 HAUS8 HCN3 HDAC8 HDGF HDGFL2 HES6 HEXIM1 HGH1 HIBCH HIKESHI HINT1 HIRA HIRIP3 HJURP HMCES HMG20B HMGB1 HMGB2 HMGB3 HMGN2 HMGN3 HMMR HMOX1 HNRNPA1L2 HNRNPA2B1 HNRNPAB HNRNPD HNRNPH1 HNRNPH2 HNRNPM HNRNPUL2 HOXA5 HOXB5 HOXB6 HOXB8 HOXC9 HPF1 HPS1 HRAS HROB HS6ST1 HSD17B10 HSD3B7 HSP90AA1 HSPA1B HSPA8 HSPB1 HSPB8 HSPBP1 HSPD1 HSPE1 HSPH1 HTATIP2 HTR1D HTRA3 IDI1 IER3IP1 IFNE IFT22 IFT25 IFT27 IFTAP IKBIP IKBKG IL17B IL18BP ILKAP IMMP1L IMP3 IMPDH1 INO80E INTS15 IPO4 IQCE IRF3 IRX4 ISCA1 ISY1 ITGAE ITGB3BP ITIH2 ITPA JAM3 JMJD6 JOSD2 JPT2 JSRP1 JTB KAT14 KAT2A KATNAL2 KCNIP2 KCNK13 KCNK3 KCTD2 KCTD5 KDM4D KEAP1 KHDC1 KIAA0319 KIAA0930 KIAA1143 KIAA2013 KIF11 KIF14 KIF18A KIF18B KIF1C KIF20A KIF22 KIF23 KIF4A KIF7 KIF9 KIFC1 KISS1R KLC1 KLHDC4 KLHL42 KLK14 KNSTRN KRCC1 KRT10 KYNU L3HYPDH L3MBTL2 LACTB2 LAG3 LAGE3 LAMP1 LAMTOR1 LAMTOR4 LAMTOR5 LAS1L LAT LBX2 LDAH LIAT1 LIN7B LIN9 LLPH LMNB1 LOC102724200 LOC102724428 LOC102724594 LOC389831 LPCAT1 LRFN4 LRIT3 LRP3 LRR1 LRRC37A2 LRRC45 LRRC46 LRRC51 LRRC66 LRRC69 LRRIQ3 LRRN4CL LRTM3 LSM1 LSM3 LSM4 LSM5 LSM6 LSM7 LSM8 LTO1 LTV1 LUC7L LUC7L2 LUC7L3 LY6E LY9 LYAR LYG1 LYPLA2 LYPLAL1 MAD1L1 MAD2L1 MAFG MAGEB3 MAGIX MAGOH MAGOHB MANEAL MAP1A MARCKSL1 MARVELD1 MARVELD3 MATR3 MBD3 MBLAC1 MCM3 MCM4 MCM5 MCM7 MCOLN1 MDFIC ME1 MEA1 MED10 MED6 MEIG1 MEIOC MEPCE METAP1D METRNL METTL13 METTL4 MFSD1 MGAT4B MGME1 MGST1 MGST2 MICOS10 MINDY4 MIS18BP1 MISP3 MIX23 MKI67 MLKL MLLT11 MLXIP MND1 MOB2 MOGS MOK MORC2 MORN2 MORN4 MPC2 MPDU1 MPHOSPH10 MPHOSPH6 MPP4 MPV17L2 MRFAP1L1 MRFAP1L2 MRM3 MRO MRPL1 MRPL11 MRPL12 MRPL13 MRPL14 MRPL16 MRPL18 MRPL20 MRPL23 MRPL24 MRPL27 MRPL32 MRPL35 MRPL36 MRPL39 MRPL40 MRPL41 MRPL46 MRPL47 MRPL50 MRPL51 MRPL52 MRPL53 MRPL57 MRPL9 MRPS11 MRPS12 MRPS15 MRPS21 MRPS25 MRPS26 MRPS31 MRPS34 MRPS6 MRPS7 MRTO4 MSANTD2 MSANTD3 MSRB1 MT1E MTA2 MTARC1 MTBP MTCL2 MTCP1 MTERF2 MTERF3 MTERF4 MTHFD2L MTRES1 MVD MYBL2 MYCBP MYL6 MYLK2 MYO5C MYOM1 MYOM2 MZT2A MZT2B N4BP2L1 NAA10 NAA20 NAA38 NAA60 NAALAD2 NABP2 NAGPA NAP1L4 NASP NCBP1 NCBP2AS2 NCDN NCLN NCOA5 NDC80 NDST3 NDUFA1 NDUFA11 NDUFA2 NDUFA6 NDUFA9 NDUFAB1 NDUFAF1 NDUFAF4 NDUFAF8 NDUFB1 NDUFB11 NDUFB2 NDUFB3 NDUFB6 NDUFB8 NDUFB9 NDUFC1 NDUFC2 NDUFS3 NDUFS5 NDUFS6 NECAB1 NEDD8 NEK11 NEK2 NELFB NELFCD NENF NETO2 NEXN NFIA NGDN NGLY1 NHERF1 NHERF2 NID2 NIF3L1 NIT2 NLRP2 NMB NME1 NME5 NMI NMU NOC4L NOL10 NOL12 NOL7 NOP16 NOP56 NOP58 NOPCHAP1 NOSIP NOX1 NPIPB11 NPIPB15 NPIPB6 NPLOC4 NPR2 NPW NQO1 NR2F6 NRG4 NRGN NSFL1C NSUN2 NSUN6 NTHL1 NUBP2 NUDC NUDCD2 NUDT1 NUDT18 NUDT19 NUDT2 NUDT9 NUP107 NUP37 NUP50 NUP62 NUP85 NUTF2 NUTM2B NXF1 OAZ1 OBI1 ODAD3 OGFR OIP5 ORC6 OSCP1 OSGEP OSGEPL1 OSGIN1 OVOL2 OXCT2 OXLD1 OXTR P3H3 PA2G4 PAAF1 PABPN1 PACSIN3 PAF1 PAK1IP1 PALD1 PALM3 PALS2 PARK7 PARN PARPBP PAX8 PBDC1 PBLD PCBD1 PCBD2 PCLAF PCNA PCOLCE2 PCSK7 PDAP1 PDCD5 PDCD6 PDE3B PDE6B PDE6G PDF PDSS1 PDZK1 PEBP1 PEF1 PERM1 PES1 PET100 PET117 PFDN1 PFDN4 PFDN6 PFN1 PGAM5 PGAP6 PGD PGF PGP PGS1 PHB1 PHF14 PHF5A PHKG2 PHLDA2 PHLDA3 PHOSPHO2 PHRF1 PHTF1 PHTF2 PIERCE1 PIF1 PIGG PIGQ PIGW PIH1D2 PIK3R3 PIMREG PIN1 PIN4 PINX1 PIR PITHD1 PKMYT1 PKN3 PLAC8L1 PLEKHJ1 PLK1 PMF1 PMPCA PMVK PNLDC1 POC1A PODNL1 POLA2 POLD2 POLE2 POLE3 POLN POLR2E POLR2I POLR2J POLR2K POLR2L POLR3F POLR3H POLR3K POMP POMZP3 POP1 POP4 POP5 POP7 POPDC2 PPAN PPDPF PPIA PPIE PPIF PPIH PPM1G PPME1 PPP1R12C PPP1R14B PPP1R16A PPP1R3E PPP2R2D PPT2 PPWD1 PRDX1 PRELID1 PRIM2 PRKAR1B PRMT3 PRMT7 PRPF18 PRPF19 PRPF3 PRPF31 PRPF38A PRPF6 PRR13 PRR14 PRR19 PRR22 PRR5 PRR7 PRRX2 PSENEN PSMA1 PSMA2 PSMA3 PSMA4 PSMA5 PSMA6 PSMA7 PSMB1 PSMB10 PSMB2 PSMB3 PSMB4 PSMB5 PSMB6 PSMB7 PSMC2 PSMC3 PSMC4 PSMC5 PSMC6 PSMD1 PSMD11 PSMD12 PSMD13 PSMD14 PSMD2 PSMD3 PSMD4 PSMD6 PSME2 PSME3 PSMG1 PSMG3 PSMG4 PSRC1 PTCD1 PTGES2 PTGES3 PTMS PTRH2 PTTG1 PUS1 PWWP2B PXMP2 PYGM PYM1 QRICH2 QSER1 QTRT1 R3HCC1 RAB13 RAB36 RAB5C RAB5IF RABEP2 RABL6 RAD51 RAD51C RAD54B RAMAC RAN RANBP1 RANGAP1 RANGRF RAPGEF6 RAPSN RASGRF2 RASSF1 RASSF7 RBKS RBM14 RBM17 RBM19 RBM25 RBM34 RBM38 RBM42 RBM45 RBM8A RBP7 RBX1 RCBTB2 RCC1 RCC1L RDH14 RECQL4 REP15 RETREG2 REX1BD REXO2 RFC2 RFC4 RFPL2 RFWD3 RGPD5 RGS19 RHBDD3 RHNO1 RIDA RIOK2 RIOX1 RIT1 RNASEH2B RNASEH2C RNF135 RNF208 RNF25 RNF7 RNF8 RNFT2 ROM1 ROMO1 RP9 RPA3 RPL22L1 RPL26 RPL26L1 RPL36AL RPP25 RPP30 RPP38 RPS10 RPS19BP1 RPS27L RPS6KA4 RPUSD1 RRP1 RRP15 RRP36 RRP7A RRS1 RTKN RTN4IP1 RUMY3 RUMY4 RUVBL1 RWDD1 RYR3 S100A10 S100A2 SAC3D1 SACK1E SACK1H SAFB SAFB2 SAMD10 SAP30 SAP30BP SAP30L SAPCD2 SARNP SART1 SCAF1 SCAMP3 SCAND1 SCARA3 SCLT1 SCLY SCRIB SDF2 SDHAF2 SDSL SEC61B SEC61G SELENOW SEM1 SEPHS1 SERF2 SERGEF SERHL2 SERTAD1 SF3A3 SF3B4 SFN SFSWAP SFXN4 SFXN5 SGIP1 SGO1 SGO2 SH2B1 SH2B2 SH3BGRL3 SH3BP5L SHBG SHCBP1 SHISA8 SHLD3 SHOC1 SHPK SIRPA SIRT7 SIVA1 SKA3 SLC16A14 SLC19A1 SLC25A10 SLC25A13 SLC25A14 SLC25A21 SLC25A22 SLC25A28 SLC25A34 SLC25A53 SLC30A6 SLC35A4 SLC35B3 SLC38A6 SLC38A7 SLC39A3 SLC43A2 SLC43A3 SLC51A SLC52A1 SLC52A2 SLC5A11 SLC61A1 SLC66A2 SLC6A13 SLC6A8 SLC7A6 SLCO1B3 SLCO6A1 SLF1 SLIRP SLN SLX9 SMG5 SMIM10L1 SMIM12 SMIM26 SMIM30 SMIM8 SMN1 SMN2 SMO SMPX SMTN SNAPC4 SNAPC5 SNF8 SNORC SNRNP25 SNRNP35 SNRNP40 SNRNP70 SNRPA1 SNRPB SNRPB2 SNRPC SNRPD1 SNRPD3 SNRPE SNRPF SNRPG SNX21 SNX32 SOD1 SORBS3 SOX15 SOX18 SOX7 SP5 SP6 SPAG5 SPATA17 SPATA33 SPC24 SPC25 SPDL1 SPDYA SPDYE12 SPDYE3 SPEF1 SPEM2 SPIB SPIN2B SPINDOC SPOUT1 SPP1 SPR SPRN SPRYD4 SQOR SREK1 SREK1IP1 SRP14 SRP9 SRRT SRSF1 SRSF2 SRSF3 SRSF5 SRSF7 SRSF8 SS18 SS18L2 SSB SSBP1 SSNA1 ST8SIA5 STAC3 STARD6 STIMATE STIP1 STK36 STMN1 STS STXBP5 STYXL1 SUB1 SUGT1 SUMO1 SUPT4H1 SURF2 SURF6 SUV39H1 SUV39H2 SV2A SYK SYNE4 SYNJ2BP TACC3 TACO1 TAF11 TAF15 TAF7L TALDO1 TAMALIN TAMM41 TARBP2 TARDBP TATDN1 TATDN2 TAX1BP3 TBC1D24 TBC1D3D TBR1 TBX18 TCAP TCOF1 TCP1 TCTA TDP2 TEDC1 TEDC2 TELO2 TENT4A TERT TESK1 TEX261 TEX30 TFAP2E TFAP4 TFEB THAP10 THOC3 THOC7 THSD1 TICRR TIMCC TIMM13 TIMM21 TIMM22 TIMM23 TIMM29 TIMM8A TIMM8B TIPIN TK1 TLCD1 TLCD3A TLNRD1 TLX3 TM2D2 TMA16 TMA7 TMED6 TMEM11 TMEM115 TMEM121B TMEM126A TMEM126B TMEM129 TMEM138 TMEM14A TMEM160 TMEM165 TMEM187 TMEM190 TMEM203 TMEM208 TMEM234 TMEM238 TMEM240 TMEM54 TMEM70 TMEM81 TMEM86B TMPO TMSB15A TMSB4Y TMT1B TMUB1 TNFSF9 TNIP2 TOLLIP TOM1 TOMM40 TOMM5 TOMM7 TONSL TOP3B TOR3A TOX4 TP53I3 TPGS1 TPH1 TPI1 TPM2 TPRKB TRADD TRAF2 TRAIP TRAPPC1 TRAPPC2B TRAPPC2L TRAPPC3 TREML4 TREX1 TREX2 TRIAP1 TRIM11 TRIM27 TRIM28 TRIM41 TRIM47 TRIM52 TRIM59 TRIM69 TRIM7 TRIP13 TRIR TRMT1 TRMT10C TRMT112 TRMT61A TRMU TRNAU1AP TROAP TRPM2 TSFM TSPAN17 TSR2 TSR3 TSSC4 TTC1 TTC12 TTC22 TTC4 TTF1 TUBA4A TUBB2A TUBB4B TUBB6 TUBG1 TUG1 TUSC2 TUT1 TXN TXNDC15 TXNDC17 TXNL1 TXNRD2 TYMS TYW3 U2AF1 U2AF2 UBE2F UBE2G2 UBE2J2 UBE2L3 UBE2M UBE2S UBE2T UBE2V2 UBFD1 UBL5 UBP1 UBTF UBXN1 UBXN11 UCK1 UCP3 UFC1 UFD1 UMPS UNC119 UNKL UPF3B UQCC3 UQCC4 UQCC5 UQCR10 UQCR11 UQCRB UQCRFS1 UQCRQ URGCP URM1 UROD USB1 USP40 UTP11 UTP3 VAC14 VAMP8 VCF2 VDAC3 VEGFD VMA12 VPS29 VPS33A VPS4A VRK1 VWA1 WASHC1 WASHC2A WASHC2C WDR4 WDR46 WDR5 WDR53 WDR62 WDR74 WDR77 WDR81 WDR83 WDR83OS WFDC3 WNT3A WRAP53 WRNIP1 XKR3 XPO6 XRCC2 XRCC3 XRCC4 YAE1 YJU2 YKT6 YTHDC1 YWHAH ZACN ZBED11 ZC2HC1C ZC3H3 ZC3HC1 ZCWPW1 ZDHHC12 ZDHHC14 ZDHHC16 ZFAND2A ZFP41 ZFY ZGLP1 ZGPAT ZGRF1 ZMAT2 ZMYND19 ZNF107 ZNF112 ZNF138 ZNF174 ZNF189 ZNF205 ZNF248 ZNF263 ZNF276 ZNF296 ZNF302 ZNF32 ZNF326 ZNF358 ZNF37A ZNF410 ZNF428 ZNF444 ZNF480 ZNF488 ZNF503 ZNF511 ZNF512 ZNF544 ZNF547 ZNF559 ZNF575 ZNF576 ZNF577 ZNF589 ZNF594 ZNF680 ZNF688 ZNF695 ZNF703 ZNF708 ZNF721 ZNF738 ZNF76 ZNF771 ZNF787 ZNF789 ZNF804A ZNF84 ZNF91 ZNF92 ZNHIT1 ZNRD2 ZSWIM9 ZWILCH ZWINT
Column: 41598_2018_34855_MOESM3_ESM.xlsx-T24-up-regulated_gene
Caption: The distribution of DEGs from safranal treatment with selected time points (1**2**)  Table 2

Paper: PMC6240095 (part 2 of 5)
